Gene lists read by software from the paper's tables and supplementary files (Rummagene). Names were converted to human gene symbols, whatever the organism studied; row order is not kept.

Genes (8): PRKAR1B, TNFRSF1B, RHOA, TNFRSF1A, NGFR, IL1R1, TNFRSF11B, PRKACA
Column: media-3.xlsx-Sheet1-Table_S3_Selection_of_protein_involved_in_Pyroptosis_signaling_and_measured_in_CSF

Paper: PMC11722480
